Paper: PMC10303802
Source: Rummagene, which extracts columns of genes from supplementary tables. Genes are given as human symbols even where the study used another organism, and not in the table's order.

Column: Table_1.xlsx-Table_S3-Table_S3_Differentially_expressed_genes_between_hDNAmad_and_-_EC_tumors_TCGA_cohort
Caption: is an association between 82 hDNAmad+ EC tumors and clinic-pathological variables. As listed in **Table S1**  Click here for additional data file
Genes (685): A2ML1, ACSL5, ACTC1, ACTG2, ACTL8, ADAM28, ADAM33, ADAMTS6, ADAMTS8, ADH1C, ADRA1B, ADRA2A, AGR2, AK7, AKAP14, AKAP19, AKR1C1, AKR1C2, ALDH3A1, ALOX15, ALX3, AMBN, AMBP, AMELX, AMN, ANAPC4, ANG, ANKLE1, ANKRD22, ANKRD35, ANO1, ANXA1, ANXA8, APCDD1, APLP1, APOA1, APOA2, APOBEC4, APOD, AQP12A, ARHGAP29, ARL4D, ARMC3, ASB12, ASPN, ATP2C2, ATP6V1B1, AVIL, B4GALNT3, BAIAP3, BATF, BCAM, BMP3, BMP4, BMP7, BMX, BTBD17, BTNL9, C10orf95, C11orf16, C11orf52, C16orf89, C1QL4, C4BPA, C6, C6orf118, C9orf152, CACNA2D2, CALB1, CALCA, CALCB, CALHM3, CALML3, CALML5, CAMP, CAPN6, CAPS, CAPSL, CBR3, CCDC17, CCDC78, CCL19, CCL20, CCL21, CCL22, CCNE1, CD164L2, CD177, CD2, CD247, CD27, CD3D, CD3E, CD5, CD79A, CD8A, CDC20B, CDH6, CDHR1, CDHR3, CDHR4, CDKN2A, CDX2, CEACAM1, CEACAM5, CEACAM6, CEL, CERKL, CES3, CFAP107, CFAP141, CFAP144, CFAP184, CFAP263, CFAP276, CFAP90, CFAP96, CFHR1, CGB1, CGB2, CGB5, CGB8, CHIT1, CHL1, CHODL, CHST6, CILP2, CIMAP1B, CIMIP1, CIMIP2B, CLDN16, CLDN2, CLDN6, CLDN9, CLEC3B, CLIC6, CLXN, CNGA4, CNN1, CNTFR, COL17A1, COL22A1, COL23A1, COL2A1, COL8A2, COL9A1, COL9A3, COLEC12, COMP, CORO2B, CPA3, CPAMD8, CPB1, CPXM2, CRB2, CREB3L1, CRH, CRIPTO, CRLF1, CRTAC1, CRYBA4, CRYBB1, CRYBB2, CSAG1, CSF3, CSN3, CSPG5, CST1, CST2, CST4, CST6, CST7, CT45A1, CT45A6, CT47A10, CT47A9, CTAG1B, CTAG2, CTCFL, CTSE, CTSW, CWH43, CXCL13, CXCL14, CXCL17, CXCL2, CXCL3, CXCL5, CXCL9, CXCR3, CXorf49B, CYP24A1, CYP2W1, DCAF12L1, DES, DHRS2, DIO2, DKK1, DLEC1, DLGAP3, DLK1, DMBT1, DMBX1, DNAH9, DNAI1, DNAI2, DNAJB13, DNER, DOK5, DPEP1, DPEP3, DPT, DRC2, DSG3, DUOX1, DUSP15, DUSP9, DYDC2, DYNLRB2, DYNLT4, DZIP1L, ECM1, EDN3, EEF1A2, EGFL6, ELF5, ELFN2, ELOVL2, ELOVL4, ENHO, ENKUR, ENPP3, ENTPD8, ENTREP1, EPHB2, ERAS, ERMN, ERN2, ESR1, FABP3, FABP4, FABP7, FAIM2, FAM107A, FAM110B, FAM131C, FAM149A, FAM24B, FAM3D, FAM81B, FANK1, FBLN2, FBN3, FBP1, FBXO2, FBXO27, FGF19, FGF20, FGF3, FGFBP1, FGFR3, FIGNL2, FLG, FLRT1, FMO2, FMO3, FOXA2, FOXG1, FOXJ1, FRZB, FSD1, FUT3, FXYD2, FZD10, FZD9, G0S2, GABRE, GABRP, GAD1, GAGE1, GAGE10, GAGE12D, GAGE12F, GAGE12J, GAGE13, GAGE2A, GAGE2E, GAL, GAL3ST3, GALNT4, GAS2L2, GCNT3, GDF1, GFRA4, GGTA1, GJB4, GJB5, GJD3, GLDC, GLYATL2, GLYATL3, GNA14, GNG13, GNLY, GP2, GPC2, GPR15LG, GPR50, GPRIN2, GPX2, GPX3, GRB7, GREM2, GRIK3, GRIK5, GSPT2, GSTA3, GTSF1, GZMA, GZMB, GZMH, GZMK, GZMM, HAPLN4, HAS3, HERC5, HGD, HIF3A, HLA-DRB5, HMGA2, HMGCS2, HOXA2, HOXA4, HP, HPDL, HPR, HSF2BP, HSPA6, HTR3A, HTR3C, HTR3E, IGF2, IGF2BP1, IGF2BP2, IGF2BP3, IGFL1, IGLON5, IGSF1, IHH, IL19, IL20RA, IL2RB, IL33, INS-IGF2, IRX1, ITGAL, ITIH2, ITIH5, ITM2C, IVL, KCNE1, KCNE4, KCNJ12, KCNJ4, KCNK6, KCNN4, KCNRG, KIF19, KIF1A, KISS1, KLK11, KLK12, KLK14, KLK4, KLK5, KLK6, KLK7, KLK8, KLRB1, KRT13, KRT16, KRT27, KRT28, KRT6A, KRT71, KRT83, KRTAP11-1, L1CAM, L1TD1, LBP, LDLRAD1, LHFPL7, LIX1, LMO1, LMO3, LRFN1, LRRC10B, LRRC18, LRRC23, LRRC26, LRRC43, LRRC46, LRRN2, LTF, LY6K, LYPD6B, MAGEA1, MAGEA11, MAGEA12, MAGEA2, MAGEA4, MAGEA9B, MAL, MALL, MAP1LC3C, MAP7D2, MAST1, MB, MIA, MLPH, MLXIPL, MMP26, MN1, MORN5, MRAP2, MRC1, MSMB, MST1R, MSX1, MT4, MUC13, MUC5B, MUCL1, MYH7B, MYO7B, MYOD1, NAPSA, NCAM1, NEFH, NEFL, NEUROG2, NHLRC1, NHLRC4, NKAIN1, NKAIN4, NKD1, NME5, NMU, NOTUM, NPFF, NPR1, NQO1, NRIP3, NT5E, NTS, NUDT11, NXF2, NXPH4, OBP2A, ODAD1, ODAD4, ODAM, OLFM4, OR1N1, ORM1, ORM2, OSGIN1, OVGP1, P2RX2, PACRG, PAEP, PAGE2, PAGE2B, PAGE5, PALM, PAX9, PCSK1, PCSK1N, PCSK9, PDE6B, PDIA2, PELI2, PGAM2, PGR, PHLDA1, PIERCE1, PIGR, PIP, PIPOX, PKIA, PLA2G2D, PLAC8, PLN, PLXNA4, PMCH, PNMA3, PNMA5, PNMT, PNOC, POU2AF1, POU2AF2, PRAP1, PRF1, PROK2, PRSS35, PSCA, PTGER1, PTGS2, PTPRCAP, PTPRH, PZP, RAPSN, RASL10B, RBP4, REEP6, RFX2, RGS13, RGS21, RHCG, RHOXF1, RIBC1, RNASE4, RNF182, RNF183, RNF212, ROPN1L, RPRM, RPTN, RRAD, RSPH1, RSPH10B2, RSPH4A, RSPO4, RYR1, S100A1, S100A3, S100P, S1PR4, SAA2, SAA4, SAT1, SBSN, SCGB1A1, SCGB1C1, SCGB1D1, SCGB1D2, SCGB1D4, SCGB2A1, SCGB2A2, SCGB3A1, SELL, SEMA5B, SERPINA11, SERPINA3, SERPINA4, SERPINA5, SERPINB3, SERPIND1, SFN, SFRP4, SFRP5, SFTPB, SGCG, SIDT1, SIGLEC16, SIRPG, SIX3, SLC18A2, SLC1A3, SLC22A16, SLC22A4, SLC23A1, SLC25A35, SLC38A3, SLC43A1, SLC46A2, SLC47A1, SLC5A1, SLC6A12, SLC6A13, SLC6A14, SLC8A1, SLITRK6, SLURP1, SMPD3, SNTN, SOHLH1, SORCS2, SOX11, SP5, SPA17, SPAG8, SPATA18, SPDEF, SPEF1, SPINK1, SPINK5, SPINK6, SPMIP6, SPON1, SPRR1A, SPRR1B, SPRR2A, SPRR2B, SPRR2D, SPRR2E, SPRR2F, SPRR2G, SPRR3, SRD5A2, SRPK3, SST, SSX2, SSX4, ST8SIA2, STOML3, SULT2B1, SYCE1L, SYT13, TCEAL5, TCF15, TCN1, TDRD5, TEKT1, TEKT4, TESC, TFF1, TFF2, TFF3, TGM3, THBD, TKTL1, TLX3, TM4SF4, TMC5, TMED6, TMEM100, TMEM150C, TMEM190, TMEM231, TMPRSS6, TMSB15A, TNFAIP6, TNFRSF10C, TNFRSF6B, TOX2, TP53TG3B, TPPP3, TRO, TRPM4, TRPM5, TSNAXIP1, TSPAN11, TSPAN8, TTC21A, TTLL10, TUBA3D, TUBA3E, TUBA4B, TUBA8, UBXN10, UCHL1, UCMA, UPK2, VCX, VCX3A, VGF, VMAC, VSIG8, VWA3A, VWA5B2, WDR38, WFDC6, WIF1, WNT7A, WT1, XAGE2, XAGE3, XG, ZAP70, ZCCHC12, ZMYND10, ZNF385B, ZNF474, ZNF492
